Paper: PMC10876629
Source: Rummagene, which extracts columns of genes from supplementary tables. Genes are given as human symbols even where the study used another organism, and not in the table's order.

Column: mmc6.xlsx-Table_S5c_For_Fig_3e_Perturb--Table_S5c_Key_gene_lists_for_expression_analyses_Cohesin_and_related_genes_for_analyses_of_Perturb-seq_data
Genes (24): AFF4, ANKRD11, BRD2, BRD4, CREBBP, CTCF, EP300, ESCO1, ESCO2, ESPL1, HDAC8, KMT2A, MAU2, NAA10, NIPBL, PDS5A, PDS5B, RAD21, SMC1A, SMC3, STAG1, STAG2, TAF1, WAPL
